Source: Rummagene, which extracts columns of genes from supplementary tables. Genes are given as human symbols even where the study used another organism, and not in the table's order.

Genes (176): A2ML1, ADAM15, ADAMTSL3, ADGRL2, ALX1, ALX4, ARID5B, ARL13B, BARX1, BCL11A, BCL11B, BMP2, BMP4, BMP5, BMP7, BNC2, CACNA2D3, CALCRL, CALD1, CAPZB, CD96, COL11A2, COL28A1, COL8A1, CRB1, CYP24A1, DAAM2, DACT1, DCHS2, DHX35, DLX6, DMRT2, DNMT3B, DPH1, DPYSL2, DYSF, EDA, EFEMP1, EFNB2, ELP1, EMX2, EN1, EPHB3, EYA4, FABP6, FAM133A, FARSB, FAT4, FBLN1, FBLN7, FBN1, FEZF1, FGF10, FGF18, FGF8, FGFR2, FGFRL1, FOXA2, FOXC2, FOXP1, FREM1, GATA2, GDF10, GLI3, GLIS3, GREM1, HAND2, HAS2, HGF, HMGA2, HOXA2, HOXD1, HPGD, IGFBP3, INSIG2, INTU, IRS2, ITGA11, KAT6B, KCNJ2, KCNQ1, KCTD15, LEF1, LMX1B, LRIG3, LRMDA, MARK1, MATN1, MCC, MEIS1, MEIS2, MKKS, MSRA, MSX1, MTFR2, MTX2, MYLK4, MYOZ2, NAV3, NCAPH, NLGN4X, NOG, NRSN1, NT5C1B, OSR1, PALLD, PAX1, PAX3, PAX7, PAX9, PCCA, PITX2, PKDCC, PKHD1, PKIA, PLPP3, PLS3, PNO1, POP1, PPP1R3B, PRDM1, PRDM16, PRDM5, PRRX1, PTCH1, PTHLH, PXDNL, RAD51B, RCAN2, ROR2, RPGRIP1L, RSPO3, RUNX2, SATB2, SEMA3A, SETBP1, SFRP1, SHBG, SHOX2, SIX1, SIX2, SIX3, SLC44A5, SLC6A15, SLCO2A1, SNAI2, SNTB1, SOX6, SOX9, SPRED2, SPRY2, STX18, SUPT3H, TBX15, TBX18, TBX3, TBX4, TCF4, TCTN3, TFAP2B, THADA, THRB, THSD4, TRHR, TRPS1, TSHZ1, TWIST1, USP17L8, VGLL3, VPS13B, WARS2, WIF1, WNT16, XRCC4, ZEB2, ZIC3
Column: NIHMS1640456-supplement-Supplementary_Tables_1-5.xlsx-Supplementary_Table_3-Unnamed_25
Caption: factors4–6. Through prior GWAS, over 100 loci have been implicated in normal-range facial morphology7–23 (**Supplementary Table 1**)

Genes (30): ALX1, ALX4, BCL11B, EMX2, EN1, EPHB3, FGF18, HAS2, HMGA2, HOXD1, INSIG2, MSX1, MTX2, NAV3, NOG, OSR1, PAX1, PKDCC, PRDM16, PRRX1, SIX2, SIX3, SLC6A15, SNTB1, STX18, TBX15, THSD4, TRPS1, WARS2, WIF1
Column: NIHMS1640456-supplement-Supplementary_Tables_1-5.xlsx-Supplementary_Table_5-Unnamed_12
Caption: factors4–6. Through prior GWAS, over 100 loci have been implicated in normal-range facial morphology7–23 (**Supplementary Table 1**)

Paper: PMC7796995
